Gene lists read by software from the paper's tables and supplementary files (Rummagene). Names were converted to human gene symbols, whatever the organism studied; row order is not kept.

Genes (19): ANO6, B4GALT6, CCDC9B, CLYBL, CXCL11, IFI44L, KIF26A, KREMEN1, MUC5B, OAS2, PDE11A, PROS1, SAXO6, TAF9B, UBD, XAF1, ZIC5, ZNF121, ZNF37A
Column: mmc2.docx-1-Gene

Paper: PMC11617459
